Paper: PMC4651131
Source: Rummagene, which extracts columns of genes from supplementary tables. Genes are given as human symbols even where the study used another organism, and not in the table's order.

Column: bjc2015282x5.xlsx-Sheet1-Supplemental_Table_2_252_genes_examined_by_PCR_array
Caption: Click here for additional data file
Genes (33): ACKR1, ADIPOQ, BMP1, BMP2, BMP3, C5AR1, CCL25, CCL26, CCR4, CCR7, CCRL2, CD70, CMKLR1, CMTM2, CMTM4, CSF1, CSF3, CXCL1, CXCL14, CXCL2, CXCL3, CXCL6, CXCL8, CXCR2, CXCR4, CXCR5, CXCR6, FPR1, HIF1A, IL1B, IL4, SLIT2, TLR2

Column: bjc2015282x5.xlsx-Sheet1-Unnamed_4
Caption: Click here for additional data file
Genes (33): COL6A2, COL7A1, COL8A1, CTNND2, ECM1, FN1, HAS1, ICAM1, ITGA4, ITGA5, ITGA7, ITGA8, ITGB3, ITGB4, ITGB5, LAMA1, LAMA2, LAMB3, MMP1, MMP12, MMP13, MMP14, MMP2, MMP3, SPARC, SPP1, TGFBI, THBS2, TIMP1, TNC, VCAM1, VCAN, VTN
